Paper: PMC2556187
Gene lists read by software from the paper's tables and supplementary files (Rummagene). Names were converted to human gene symbols, whatever the organism studied; row order is not kept.

Column: sphy9-117.nxml--Unnamed_4
Caption: participants in the experimental group reported reduced disability in total HOOS compared with baseline (**Table II**)  Raw scores in total HOOS for individual participants (P), given in medians at baseline (week 0) and follow-up (week 12)PC1C2C3C4*C5C6C7C8C9
Genes (8): C2, C3, C4A, C5, C6, C7, C9, OCA2
